Paper: PMC10657885
Gene lists read by software from the paper's tables and supplementary files (Rummagene). Names were converted to human gene symbols, whatever the organism studied; row order is not kept.

Column: fphar-14-1306584.nxml--SLAMF
Caption: review discusses the physiological function, cellular expression, and potential role of SFRs in RA (**Table 1**)  The physiological function, cellular expression, and potential role of the SLAMF in RASLAMF1SLAMF2SLAMF4SLAMF7SLAMF8
Genes (5): SLAMF7, CD48, CD244, SLAMF8, SLAMF1
